Paper: PMC3844829
Gene lists read by software from the paper's tables and supplementary files (Rummagene). Names were converted to human gene symbols, whatever the organism studied; row order is not kept.

Column: 13577_2011_Article_29.nxml--Gene_name
Caption: Table **1**  Differentially expressed genes in the LN18 and Daoy cell lines. HUVEC cells were used as referenceENSG00000067182ENSG00000028137ENSG00000120889ENSG00000104689ENSG00000146072ENSG00000104312ENSG00000026103ENSG00000177595ENSG00000168040ENSG00000073009ENSG00000143466ENSG00000109320ENSG00000077150ENSG00000183735ENSG00000213341ENSG00000162924ENSG00000173039ENSG00000104856ENSG00000100906ENSG00000104825ENSG00000144802ENSG00000206437ENSG00000142867ENSG00000171791ENSG00000153094ENSG00000129473ENSG00000171552ENSG00000100290ENSG00000141682ENSG00000087088ENSG00000030110ENSG00000069399ENSG00000105327ENSG00000015475ENSG00000176171ENSG00000104765ENSG00000143384ENSG00000176720ENSG00000106100ENSG00000132357ENSG00000103490ENSG00000091592ENSG00000120868ENSG00000137752ENSG00000106144ENSG00000164305ENSG00000196954ENSG00000138794ENSG00000165806ENSG00000064012ENSG00000118412ENSG00000132906ENSG00000003400ENSG00000003402ENSG00000110330ENSG0000008968ENSG00000115760ENSG00000180152ENSG00000127946ENSG00000196730ENSG00000158796ENSG00000184047ENSG00000114446ENSG00000115317
Genes (63): APAF1, BAK1, BAX, BCL10, BCL2, BCL2L1, BCL2L11, BCL2L2, BCL3, BID, BIK, BIRC2, BIRC3, BIRC5, BIRC6, BNIP3, BNIP3L, BOK, CARD6, CASP1, CASP10, CASP2, CASP3, CASP4, CASP6, CASP7, CASP8, CASP8AP2, CASP9, CFLAR, CHUK, DAPK1, DEDD, DIABLO, FADD, FAS, HIP1, HTRA2, IFT57, IKBKE, IKBKG, LTB, MCL1, NFKB1, NFKB2, NFKBIA, NFKBIB, NFKBIZ, NLRP1, NOD1, PIDD1, PYCARD, REL, RELA, RELB, RIPK2, TBK1, TNFRSF10A, TNFRSF10B, TNFRSF1A, TNFRSF1B, TNFRSF21, XIAP

Column: 13577_2011_Article_29.nxml--Ensembl_gene_number
Genes (59): APAF1, BAK1, BAX, BBC3, BCL10, BCL2, BCL2L1, BCL2L11, BCL2L2, BCL3, BID, BIK, BIRC2, BIRC6, BNIP3, BNIP3L, BOK, CARD6, CASP1, CASP10, CASP2, CASP3, CASP4, CASP6, CASP7, CASP8, CASP8AP2, CASP9, CFLAR, CHUK, DAPK1, DEDD, DIABLO, FADD, FAS, HIP1, HTRA2, IFT57, MCL1, NFKB1, NFKB2, NFKBIA, NFKBIB, NFKBIZ, NLRP1, NOD1, PIDD1, PMAIP1, PYCARD, REL, RELA, RELB, RIPK2, TBK1, TNFRSF10A, TNFRSF10B, TNFRSF1A, TNFRSF1B, TNFRSF21
